Paper: PMC10814490
Gene lists read by software from the paper's tables and supplementary files (Rummagene). Names were converted to human gene symbols, whatever the organism studied; row order is not kept.

Column: cancers-16-00309.nxml-Table_1-Unnamed_0
Genes (17): AOX1 CD38 ENPP1 ENPP2 ENPP3 NADK NADSYN1 NAMPT NMNAT1 NMNAT2 NMNAT3 NMRK1 NNMT PARP1 PNP SIRT1 SIRT3
